Paper: PMC5005348 (part 2 of 2)
Source: Rummagene, which extracts columns of genes from supplementary tables. Genes are given as human symbols even where the study used another organism, and not in the table's order.

Column: Table_2.XLSX-1_5_fold_down-transcript_ID
Caption: of all reads mapped to the reference human genome (hg 19; see Supplementary Table **S2**)  Click here for additional data file
Genes (1408): ACP6, ASPM, DNALI1, DRAXIN, UNC13A, PIPOX, CENPU, FGFR3, CTTNBP2, GAL3ST3, EMILIN2, CBX2, ZNF311, TTLL6, CDH11, PLAAT3, NCR3LG1, MEDAG, COL3A1, UBE2T, MAP6, DTX1, FEZF2, SCUBE1, NPY2R, ALDH1A3, CERS1, NCAPD2, CCDC160, ZNF423, PLAC9, EXOSC8, DUSP4, SEMA6B, LMNB1, CTNND2, MMP9, LGI2, USP1, NRARP, PIK3R1, MCUB, RAB33A, TONSL, TFPI2, NREP, MGARP, NUP107, PTN, FAM169A, LMTK3, MVD, ACSF2, STOX2, SEMA5A, PTBP2, NKD1, NINL, MOXD1, ABCA3, FREM2, USP13, SMO, NFIX, DCC, NDP, STK32A, ZNF10, FADS2, PLAAT4, TRIM67, ZFP3, ZNF488, ZNF660, RAB20, PIK3C2B, ZBTB12, FOS, CCDC152, SERPINB9, INPP5J, MSH2, SBK1, PADI2, MYEF2, MAOB, RABGAP1, PLCG2, SDK2, CDCA5, NEURL1B, CABLES1, OTUD3, YPEL1, SSRP1, TRIM62, ZNF711, PPIF, HEYL, IFIT2, CDC20, APOBEC3B, CCDC181, FAM76B, ROM1, ANKRD35, INSM1, SEMA6A, CCNF, MLLT6, MAD2L1, CLDN6, KIF1B, AP1S3, RAD21, PGM5, ITGA7, SV2A, AUNIP, MLC1, ADORA2A, CPXM1, ETV5, KCNJ8, TMTC2, POU3F3, CRABP1, BRF1, POLE, DHRS13, EMC10, CCNG1, HINT2, PHIP, SOX2, FAM110B, PITPNM2, NKX6-1, CABP7, PCNT, IL1RAPL1, PSD, KCNN1, PPP1R1C, WDR86, BBS2, LPIN1, POLA1, PPARGC1A, NUDT11, PSMB9, KLHL29, CDKN1B, CASKIN1, BAALC, DEPDC1, SPA17, SHCBP1, GFAP, GRPR, CGN, PLEKHG5, NCAPD3, FGF12, MAPK4, FEZ1, NGFR, NIPSNAP2, SORL1, LCORL, EGLN3, ERC2, SAMD11, SHPK, UBA7, SLC18B1, C2CD5, GLDC, JAKMIP2, ARRB2, RASIP1, CCNB1, PHKG1, MCM6, EGFR, IGDCC3, BCL9, TLR3, MAB21L2, PRRT1, ARVCF, ATP10B, FLVCR1, LRRC4B, MYO3A, SHISA2, STON2, CEND1, TIAM1, ZNF536, HLA-DRB1, SLC16A9, DRD1, SMAD3, AMOT, SLC4A8, CEP295, HLA-DRB5, EEPD1, CPNE4, CEP95, MAML3, TCF7L1, FZD4, PIEZO2, MREG, SCUBE3, SHISAL1, ANO1, ZHX2, RFC2, ACVR2B, KCNMA1, SRGN, TAF9B, RNFT2, SLC24A3, CEMIP, FSD1, EPC2, IL13RA2, ELOVL2, DYNC2I2, ZNF480, PARP9, FABP7, LAMA4, GBX2, HNMT, ATP5IF1, SFRP2, GPR162, LIG1, DCAF16, DNAJC18, CEP128, SIAH3, GCHFR, RND2, CCNA2, PLEKHG1, TYMS, TRIM66, FGD5, RNF175, MARCKSL1, RAB39B, ARSL, TUNAR, LRATD1, BCO1, EPS8, HLA-DPB1, RRAGD, CNTLN, TEK, TRDMT1, TROAP, DENND2A, PCDHGC3, HS6ST3, ARL4C, DHRS3, MSI1, HKDC1, CIC, FILIP1, WDR54, OLFM1, CA8, ZSCAN16, PDE4B, PDGFRL, ITGA8, PSMB8, ADAMTS4, DHFR, PTPRG, SEMA4G, EMP2, MAGI2, DAB2IP, CRIP1, APOE, KIF20A, HHIP, CIP2A, IRS2, GNG7, CKAP2L, CTCF, WWOX, FANCA, DACH1, CD74, TBL1XR1, FAIM2, TRH, GUSB, DOCK11, BCHE, NYAP1, LMNB2, KHDRBS1, CHST10, PRSS12, COL23A1, DIPK1B, ITPKB, CLCN4, RIN3, SAMD5, CA11, BAMBI, ST8SIA3, CYP27C1, DHX40, SPC25, GLB1L2, BEX1, SLIT1, HNRNPF, CHST2, CA14, KCNE4, GABRA3, TEAD2, CHST6, NELFCD, PELI2, LGALSL, CLEC11A, BGN, GATM, IRX1, TUBB4A, COL16A1, STC1, ALPK3, CCNB2, TENT5C, ACAT2, GPR137C, SLC5A3, KIAA1671, NRXN3, PDE3B, EFR3B, CCDC3, SQLE, SRD5A1, PER3, IGFLR1, HMGB3, RHOB, ZNF292, POSTN, SLFN13, PAQR8, EVA1C, ID4, PAXIP1, SYNPO2, SIGLEC15, SPSB4, EPB41L2, EMP1, HJURP, EPHB3, ZNF587B, MEX3A, CORIN, SEMA3A, NR2F2, AGPAT5, PTGIS, OAF, KANK1, KCNE3, DACT2, PTPRJ, GNPDA1, MTTP, RASGEF1A, MT3, TRIM59, CCDC18, DCSTAMP, CTXN1, HNRNPK, ADAMTS2, ERI1, NFIB, LRRC10B, A2M, ZBTB7C, NEXMIF, PREX2, HS3ST4, RAB31, SLAIN1, ZNF501, MTMR10, JAM2, KBTBD6, CEP162, ALDH1L1, S100B, CELF2, CENPV, ANKRD45, LZTS1, CDC25C, KIF20B, LRP3, DHCR24, ANLN, TMEM132B, PAX7, CD248, DDX46, PSIP1, CDKN2C, B3GLCT, CRISPLD1, DNER, CEP192, DBP, UHRF1, ZIC3, QPRT, RIPOR3, FDFT1, WSCD1, ST6GALNAC3, SOX1, PRTFDC1, MTSS1, FMNL2, CHN1, VWF, NCAN, MASP1, CAVIN3, BORA, TPX2, SLF2, NID2, RRM1, MBTD1, TMEM170B, NAPRT, ECSCR, CXCL6, DAAM1, ABCA13, CHDH, LHCGR, RNASEH2A, PROB1, GNG3, NPY, EN2, TMEM74, DNAAF11, BSCL2, NOP53, SULT1C4, ATP1A2, NCKAP5, LIN7A, TSPAN15, ITPR2, RIMS3, RPE65, DAPK1, NEK2, IFI16, LIPG, RAPGEF5, SLC37A1, RND1, CERK, RCBTB2, INSIG1, SALL2, AXIN2, CPT1A, CDCA2, NEIL3, TBX15, CNTNAP2, LONRF2, DIPK1C, CXXC4, RECQL4, SOX11, PLA2G3, PHYHIPL, CENPE, PRKAG2, ADGRA1, ZNF395, ARHGAP42, MERTK, CBLN4, CTSC, CLEC2B, TPH1, HMGCS1, SNN, STMN4, MAGEH1, LMO1, IRX2, PNMA2, SIX2, SPATA6, SOX13, EBF1, FRMD4B, TMT1A, MBOAT1, AQP5, NKAIN3, HLA-DMA, JPH2, LRRK1, MGAM, ARHGAP36, SLC29A2, CGAS, SEPTIN3, GSTM5, DENND5B, TRERF1, PKDCC, MSH6, ADRA1D, FAM162B, FAR2, PDZD2, RASSF2, PAIP2B, TFCP2L1, SMC4, IGSF9B, HLA-DMB, ARHGEF16, ATP5F1C, SOX8, PRTG, SLC25A18, ARHGEF6, TRPC6, NNAT, CNTNAP3, FBXO5, CHAF1A, SLC16A14, NMU, GAS1, SHF, ZMIZ1, B4GALNT3, RLBP1, PHLPP1, RBSN, TMEM94, SULT1B1, FAT4, CALB1, ZNF551, LRIG1, NAP1L2, GSX2, MYRIP, HLF, MPPED2, WFDC2, EMID1, KRT81, TRIB2, SULT1E1, PDZRN3, LRRTM3, CCDC125, XPR1, SLC2A5, ARHGEF39, KCNF1, NTRK2, NCAPG, TRABD2B, KIF5C, TENM4, MXD3, JRK, CIITA, ETAA1, TTBK1, RBM20, FLRT1, CEBPD, MYO1D, SIX1, RTL5, H2AX, PTPRZ1, DBF4, SHISA3, FBL, TSPAN7, FADS1, DCAF12L1, FAT3, PTTG1, PPP1R14A, SELENBP1, HMGN2, ACAN, STK33, FJX1, PCLAF, LAPTM4B, SOCS3, AURKB, PPM1H, PLK1, IBA57, EPB41L4A, SOX21, FRYL, PBK, TMEM97, CENATAC, THSD7A, GXYLT2, TK1, LRP2, TCEA3, TMEM164, PRR11, HAPLN4, ACSS3, PARD6B, NKX6-2, BMP7, PPL, GPM6A, DOK5, GAS2L3, BUB1B, SLC22A23, NRP2, OLFM2, DUSP2, CDK19, CYRIA, ZIK1, DAB1, TMSB15A, MKI67, PODXL2, COL17A1, ZNF33B, NUDT10, GPM6B, RCAN2, RTN1, SOX4, CDCA3, PRKAR2B, ABCA8, ARHGAP28, NALF2, OBSL1, GRIN2B, ZNF100, MEGF6, BST1, USP51, CDH20, GINS2, ZNF704, DDAH2, ADAMTSL3, CHAF1B, PTCHD1, B4GAT1, ADAMTS16, SNX22, H2AZ1, MAP2, RENBP, DZIP3, CTNNAL1, DTL, PLEKHA6, CDK1, PREX1, ERI2, CENPM, LPAR2, HSD17B14, ABLIM1, ARHGAP12, EMILIN3, HIRIP3, PKN3, SET, RNF208, ADCY1, AEBP1, SLC16A12, ASXL3, CDC42EP4, ACACB, CP, SLC16A7, FAXDC2, MIS18A, XKR5, AASS, COLEC12, BRD3, XRCC2, WNK2, ARID5B, STOM, HELLS, FAM117B, MIS18BP1, SEPTIN5, DPF3, COLGALT2, ADGRB3, HS6ST1, TOP2B, ZFHX4, NBEAL2, KNTC1, IDI1, AKAP6, CENPH, CA3, GRID1, CADM4, SPRY1, MNS1, ENTREP2, PROS1, ADCY8, ADAMTS15, GEM, SPATA13, SNTG1, GRK5, MEGF11, KLHDC7A, MDK, EPHB1, ESPL1, KLF15, LRRC32, CACNG7, GLUD2, MEIS1, PRKCH, ARHGDIB, ZNF713, CRACD, FAM181B, CKB, CPXM2, BOC, MAP3K9, CDH5, KAZN, XKR4, TNFRSF1B, CNRIP1, ZKSCAN2, LAMA1, H1-10, ANGPTL1, INSYN2A, TMPO, ARHGAP11A, TMEM163, PGPEP1, ATOH8, MICB, IL17RB, MAGEF1, LPAR4, ST8SIA5, DLK1, SREBF2, KCTD12, PFKFB3, SERAC1, MMP15, TUBB2B, FGD4, GCNT2, KCNJ2, GNAO1, SOCS6, ZFP36L2, SLC25A29, PRPF38A, FOXO1, HSD17B7, RNF180, DKK2, ACOX2, GMFG, LRRN1, TRIM47, KIF18A, SPON1, CENPF, DLG3, PGAP1, TMCO4, ZNF436, NDRG4, SFXN5, CD320, BDKRB2, CCDC170, TMEM200C, RSPO2, FAM53B, FBXO10, KIF11, SORBS3, KIAA1755, H2AZ2, CHI3L1, NDC80, COL9A2, DOK6, ATP13A4, SACK1D, ITGBL1, CD93, TRIM25, BUB1, IGFBP6, OTX1, ANKRD10, ACOT2, DNAH9, ATP1B2, COL26A1, CDT1, LAPTM5, DCHS1, WNT2B, LIX1, CD38, MAFB, METRN, SPIN4, KCNA1, PLXDC1, CYB5R2, C1R, ITGA9, ALDH6A1, PLXNA4, CA2, ACTR3B, BATF3, ENPEP, MAB21L1, SHISA9, CENPC, ARNT2, RGS7BP, SPAG5, COQ8A, HMSD, USP24, LRP4, KIF2C, VSNL1, RFX3, SCD, CPNE8, CLMN, NUP93, CNTN2, KCNT2, RAVER2, BARD1, ADAMTS10, HEY2, HEPACAM, NUP210, RPRM, SFRP1, CPNE2, FAM20C, DNA2, CASQ1, ASCL1, SMC3, SERPINA5, SUSD2, BMP6, SUV39H1, EML6, NSD2, TBX2, CD70, CNTRL, HCN1, KPNA2, PRR15, MTARC1, GAREM2, B3GALT2, ABHD17C, TET1, SASH1, GPRC5A, GALNT8, RTN3, CDO1, COL2A1, FAM167A, LRRC58, LRRC3B, AKR1B1, RMI2, MTMR4, KCNMB1, MT1E, CRYAB, SLC10A4, TVP23A, GLI3, PALD1, SALL3, CCDC88C, CFB, ATAD5, SNTB1, ASTN2, SELE, EMX2, GRIK3, PARP1, ITGA1, ITGB8, TICRR, CCDC150, SCG2, SYNDIG1, TMEM221, FAM135B, KIF14, PLPP3, GNG4, ATP8B1, COL11A1, TACC3, UNK, OIP5, FIBIN, DSCC1, ID3, PELI1, ZNF367, HSD11B2, NOTCH1, DVL2, FLRT2, PDZD4, KLHL24, PMP2, THBD, PRKAA2, ZNF486, LPL, EBP, OSR1, SERPINA3, CXCL14, MOB3B, HLA-DOA, GPC2, BEND5, RASSF10, MTMR7, COQ2, MSL2, TSPAN11, GPR158, ZKSCAN8, B3GALT1, ZBTB8B, LTBR, CRACR2A, CHTF18, FLT1, LRRTM2, PPP1R14C, IGF2BP3, NACC2, PRPH, SERINC5, TCP11L2, CKS2, PDGFRA, POLD1, DNAJC6, SNCAIP, MED12L, KDM3B, LYPD1, GINS4, ARG2, FBN2, SCHIP1, APPL1, OLFML2B, ATP6V0E2, MCCC1, CENPI, PNMA3, GPRC5B, B4GALT5, E2F1, ZNF43, THEM6, ANPEP, CRACR2B, ABCB1, ZNF22, MYO5B, PHF14, DKK1, GIPC3, HMGB1, GABRQ, NUDCD2, FAM43A, SPC24, ANP32A, DCLRE1A, PPM1L, ARX, IQGAP2, IFITM2, NSUN7, CCDC97, ARHGAP20, HDGF, HNRNPM, CLU, OLFML3, TSHZ1, GABRE, ZNF681, NRSN1, PALM3, CDC42BPG, MAPK8IP1, ADORA1, GRM3, AMIGO3, TENT5B, SLC38A3, GRIA1, NGF, ADA, LDLRAD3, CYB5R5, MVB12B, FBXL14, BRIP1, LMO2, TM7SF2, PLCE1, EPHA7, HAUS6, IQGAP3, PHF19, ANKRD63, KSR1, PCSK9, GBP4, KIAA1958, MTSS2, CAPN5, COX15, PLEKHA7, SYT10, ZNF687, H1-0, MYO10, AZIN2, PDK4, SOX12, FOXF2, FLOT1, CCDC89, MYCN, COL21A1, COL27A1, LAMC3, TOP2A, NPTX2, APOL6, PEAR1, CCDC184, TRIP13, EFNB3, IDH2, DNAJC9, RNF112, TCEAL2, KCNJ10, LSAMP, NYNRIN, SLC1A3, PAX6, EPHB6, ENHO, MCM7, DDIT4, PROX1, CERS4, ZNF296, CELSR2, RMI1, MFHAS1, RORB, ZBED3, ATP1A1, CDH6, KIF4A, HPDL, RNF43, ATCAY, CLDN23, CNIH2, MAF, LINGO1, TSPAN33, ZNF853, HOOK1, TWIST1, CXCR4, CNTNAP1, ACBD7, HMCN1, IDH1, NPTX1, MCM2, PLEKHH3, POLQ, SALL4, FGF9, MTHFR, RPP25, ID2, A4GALT, MRFAP1L1, KLF3, ZNF253, IER5L, AGTPBP1, NWD1, HUNK, ESCO2, CSDC2, AGT, NR2F1, APCDD1, MYBL2, CALHM5, PIF1, ANKFN1, SMC1A, CYP7B1, PDXP, CFI, BLM, CPAMD8, MCM3, FANCD2, MARCKS, GGA2, MDGA1, ROBO4, SYT11, KIF15, ATAD2, SLC35E2B, SLC35F1, SEPTIN9, SLIT2, B4GALNT4, BRCA2, SKA3, C1QL1, BMP2, SAPCD2, TFPI, DPYSL5, ERCC6L, NBEA, KIF26A, PPP1R1A, TMEM229B, CCDC138, NIBAN1, GINS1, CLCN6, FMO4, RNF157, CHML, GPX3, DPYSL2, LRAT, MYO5C, BCL2, HMGB2, RNF150, ZDHHC23, DOCK3, CACNG4, SERTM1, SPTLC3, TCEAL5, LRRC4, TRPM8, GPRIN3, KLHL14, ZIC1, ADRA1B, SYT17, PIRT, FGFBP3, NCAPH, RTL3, PDK3, MAN1C1, USP6NL, RAB3D, POU3F4, ARHGAP29, GTSE1, WFIKKN1, ASPNAT, HASPIN, DCLK1, ECT2, ZIC5, RTTN, FUT9, PDE7B, PLA2G5, SESN3, DARS2, NR2E1, STING1, SP4, LTBP1, UBXN10, RHPN1, E2F2, PRUNE2, MALT1, H3-3B, PCIF1, FAM89A, COL9A3, SYNM, GRAMD4, LRRCC1, PM20D2, ALDH1A1, ADORA2B, ANKRD34B, ZNF391, STAC2, BRINP1, NPAS3, ITK, LYVE1, ASF1B, PRKD1, RIPK4, ROBO3, GPSM2, PI15, CEP68, ARPIN, MAP2K6, EFNB1, APC2, UBXN2B, HLA-DRA, RGS3, MAST1, KCTD3, COL4A6, SORBS2, TMTC1, FAT2, MCM5, KIF23, RFC4, CLDN11, ARL6IP1, LIPE, PCDH18, THRAP3, FASN, ENKUR, PRIM1, CRB2, WASF3, CCL2, GLIS1, ALK, ABCD2, NAALAD2, ZBTB44, HLA-DQA1, RCOR2, MGMT, ZNF362, DMRTA2, SEMA4D, CHRNA5, NHERF1, NHSL1, DDX39A, KIFC1, ASTN1, NLGN1, HAAO, CNPY1, CNTNAP3B, SEL1L3, RPS6KL1, IFI30, TRAIP, FAM131B, TLE1, ZIC2, CDCA8, TIMELESS, FANCI, CEP55, FAM184B, BBOX1, DOCK4, MT1F, CCDC30, TFAP2C, CEP70, SETBP1, GNA14, NAMPT, LRP1B, RBM4B, RARA, PXMP2, PLCD3, EEIG2, SOX3, MAP3K1, NCAPG2, EPB41L4B, KDR, FZD5, RHPN2, TBC1D8, KLHDC8A, CRISPLD2, ADAMTS3, SLCO2A1, SKIDA1, ADGRL3, TKTL1, GDF10, RALGAPA2, MDFI, KIF24, TTYH2

Column: Table_2.XLSX-1_5_fold_up-transcript_ID
Caption: of all reads mapped to the reference human genome (hg 19; see Supplementary Table **S2**)  Click here for additional data file
Genes (1157): PHLDA2, RWDD4, GOLGA5, EDIL3, COMMD8, MAN2B2, PRSS23, ANTXR1, PANX1, HOXB8, TMED7, LMAN1, AGRN, PLA2G15, ERP44, UBE2Q2, TMEM87B, ZFAND2A, S1PR3, HAPLN3, EPHX4, BOLA3, FHL2, SYNGR2, TNNC1, SEMA3C, GALNT10, MICAL2, ICAM3, DSTN, MYDGF, CNIH3, LIN37, PFKFB4, ZPR1, RASSF4, SULT4A1, GFPT2, ATG101, EGR1, CYTL1, MANBA, ASB2, TMBIM1, RASA1, METTL22, PLCB4, SAT1, HERC3, ENTPD4, ATP6V1D, DLX5, ARPC5L, HOXB5, FMN1, SOWAHC, RELB, PIP4P2, ERN1, UAP1, TUBA4A, CHIC1, TNFRSF10C, ALDH1B1, COL1A1, ARPC5, UBE2Z, DUSP7, HOXB6, ITGA2, SLC22A4, MMP11, GBP3, LGI3, TLL2, GADD45G, FNDC1, ELFN2, SCD5, DKK3, TMEM59, IGDCC4, NLRP10, PDLIM1, INA, TANGO2, INF2, FBN1, TTLL11, IFNGR2, ARID3A, STK17B, INHBB, GALNT15, TMEM141, TMEM215, RFNG, ITGB3, ATP6AP2, HECTD2, BOK, B3GNT2, MYL12A, CCND3, POMGNT1, VAMP1, LIMS1, TBC1D9, HSD17B6, COL5A1, CD274, RUSC2, TENM2, S100A16, MAPK12, HHIPL1, SLC1A5, PPME1, BAIAP2, STOML1, PEX6, MSN, DERA, NIPSNAP3A, VKORC1, RARRES2, CTSO, RHOD, FRAS1, JOSD2, TIMP1, IGF1R, ADGRL4, NNMT, RXYLT1, KRT34, ZFC3H1, ME1, GINM1, TAF7, WNT7B, TOR1B, CRYL1, NDST1, FHDC1, RHBDF1, CNN1, SH3TC1, CCNY, PTGDS, CPED1, NPAS2, ERRFI1, OTULINL, TNFAIP2, ACADVL, SLC25A28, DOK4, KRT17, COQ10B, ATOX1, CORO1C, KIAA1217, SPTBN5, ACSL1, EHD2, PERP, SETD7, ALKBH6, POLR3D, MRPL17, PRKAB2, ARL1, MFSD1, HOMER1, TMEM63B, SEC11C, LIMA1, GSAP, KDM4B, RASGRF2, TSPAN13, SGK1, ITGB6, TESK1, TXNIP, SIX3, PKP3, DNAH5, SBDS, RASA2, COXFA4, POLK, ENPP1, RIOK3, XYLT2, COL12A1, NES, EXOSC4, CMIP, PRKCI, BET1, NDFIP2, CLIP4, KDM6B, RINT1, MICU3, METTL3, PTPN1, MAPRE3, SHROOM2, MAN2A1, ATOSB, UBE2B, SLC2A10, APRT, CLIC1, ADAMTS5, GCLM, KLF7, DUSP5, PLOD1, ADAM12, GALNT2, CTSZ, COL6A2, PTPN14, EHD1, SH3BGRL3, RGS3, SAMD3, TMED9, SPARC, DUSP14, KISS1, ZNF699, RABAC1, STYK1, ANKRD44, EDEM1, MMP2, ARF4, ZFP64, FLNC, EPHX1, ECE1, ATP10A, H2BC12, CLN5, PAQR7, GPR180, MELTF, HBEGF, TGFBR2, PLXND1, SORCS3, RGS1, TSC22D3, NAT9, TBC1D8B, GABARAPL2, IDUA, NXPH3, SETD3, MARCHF4, S100A6, NRBF2, TMEM39A, ELOA, CDK6, DPYSL3, TXNDC9, EHD4, FAM229B, MRC2, FYN, STK17A, SELENOW, MIER2, CAPZA2, MAP3K7CL, ADAMTSL1, EVA1B, NIPAL3, IGFBP5, SAMD4A, TPPP, SLFN5, ANKRD13A, SAMD9L, ADAMTS14, PLD5, ULBP2, JCAD, B4GALNT1, DES, MAFK, SH3BGRL2, AP3S1, ANKMY2, SCRG1, MLPH, GALNT6, KDELR2, CSRP2, ACTA1, ASPHD2, FGF5, CD63, COLGALT1, ABITRAM, UCK2, UCHL1, EREG, GLT8D2, SLC49A3, CHCHD10, COXFA4L2, DUSP10, NECTIN2, GATA3, NPM3, TNFRSF10A, CDR2L, LAMB1, GPATCH2, LIF, IRAK2, STX1B, LRATD2, PRSS22, TNFSF10, SPRYD3, CDK7, DRD4, CREG1, GSKIP, IL12A, EPPK1, NDUFV3, RNASET2, THY1, PXDN, BFAR, CPQ, MLXIP, CALY, KLC1, MYL9, TRIB3, CCND1, PTPRE, LAYN, WWC2, DUSP11, LMCD1, CEBPB, GPX8, MAP4, MFGE8, DAB2, SEC22B, PHETA2, HLA-G, ANO7, ADAMTS9, USP12, PYROXD1, EXTL1, STK38L, RASL12, TPST1, YBX3, FICD, CTHRC1, FOXD1, KLHL18, SERP1, HSPB1, FLG, BIRC3, NDNF, NFASC, RILPL1, MLLT11, COPB1, CAVIN1, C2CD2L, DUS1L, S100A11, APBB1IP, GDF15, LRP1, INTU, P4HB, B4GALT7, CERCAM, FKBP9, ATAD1, ARHGEF10, NUS1, UGCG, KRABD5, ATP10D, SLC10A3, GABBR2, PIBF1, LOXL3, SERPINE1, ZDHHC7, GALNT5, MOCOS, SPOCD1, TIMP3, TMEM263, HOXB4, EIF6, HS3ST3A1, COL1A2, CHSY3, PCYOX1, SRPRB, NALCN, GPSM1, CDK17, CENPT, NHSL3, FOXF1, AMZ1, CD82, ANGPTL2, MYH9, VEGFC, NALF1, HMGA2, NTM, SSR3, AVEN, PTCHD4, HTR1D, RRP12, OGFOD2, NECTIN4, SLC17A5, DCBLD2, ZBTB4, CITED2, PDE4DIP, DYNLT3, LRCH1, S100A10, CPE, ADAM19, TNFSF9, PIEZO1, TALDO1, ADCY7, MB21D2, RIT1, MIGA1, LOX, KLF2, GNPNAT1, EN1, EPDR1, TMEM106A, EVA1A, CAP1, NUAK1, MMP24, TSPAN10, ARHGEF40, KCNN4, MOK, SEC24D, PPIC, TRHDE, NR1H2, ARCN1, AHDC1, TUFT1, CORO2B, CCDC158, SDC4, CDCP1, DDAH1, CFAP45, EDEM3, ADAMTSL4, PTS, RGS16, GSTM3, LRP10, LZTR1, KIAA0513, DLGAP4, HSPA12A, KDELR3, SIK3, BST2, ANGPTL4, RIPK2, TXN, H1-2, UBTD1, OXTR, ELOVL1, CCN1, LARP6, KCTD5, CDSN, OAZ1, LENG8, ADAMTSL5, RCN3, NPDC1, APBA1, HSPB3, MAP1A, IL7R, SH3RF2, PLK3, MAPK11, STYXL1, ZDHHC8, ALDH2, MYL12B, SLC35A3, PTRH1, RBMS2, FBXL4, ASPN, RAC2, GPR68, CCN2, PMAIP1, MFSD6, SSC5D, FAM174B, CST6, PHLDA3, HSF2BP, TEX2, CDH10, ERC1, FBXL8, CNST, ZP4, RAB11FIP5, NRBP2, KRT79, SEC23A, PLEC, SLC35D2, ZNF485, BCL10, SLC41A2, TSLIG3A, TPRG1L, TXNDC11, ATF1, HOXB3, KRT19, SLC35D1, CRLF1, BRI3, CLIC3, STK10, CYB5R1, FSTL3, ABHD5, MMP28, TMEM167B, PDCD1LG2, YWHAZ, TAP1, SACK1H, TRAK1, TRAK2, VOPP1, ACTA2, RNFT1, DSG2, VASP, TRAM1, RANBP17, SLC1A1, BLZF1, TNFRSF21, DEXI, EPHA4, FBXO2, KCTD11, ANXA1, BTBD10, RIGI, R3HDM4, UGP2, MXRA7, SFRP4, LGALS1, FSTL1, CEMIP2, DGKI, ARSB, CYB561D2, SH3RF3, CCIN, CLIC4, MAST3, PALLD, LOXL1, TMEM175, KCTD9, MAP1LC3A, MPRIP, MEF2D, B4GALT1, TSPAN2, PYGL, IL11, DPP9, KLHL28, TPM2, GIT2, IL6, FAM174A, PCYT1A, MINDY3, SLITRK1, TMEM35B, PDXK, VSTM2L, CARD11, SPRED2, FCHSD1, PYCR1, TRAPPC4, POTEM, FRMD6, SEMA4F, ACAD11, MYOM3, MFAP5, GALNT3, FKBP10, HOXB7, ITGB1, DIRAS3, NPPB, BCL2L1, DNAJB4, TLN1, P3H3, ANKLE2, AREG, KCTD4, ACTC1, CKAP4, MAST2, NCDN, PABPC1L, VAMP5, KCNS1, PPM1K, KLHL17, TIMM17A, HOXB2, RECK, CORO6, SNTB2, EVC, GPR108, FBXL18, DAP, NOMO1, KRTAP2-3, CCDC92, NLRC5, SMAGP, SLC19A2, RNF122, EDF1, SLC7A5, STARD13, GLIPR1, PTGER2, SLC15A4, FADS3, TBC1D2, ACOT7, WIPI1, PCSK5, RALB, TBX18, SLC30A5, PLCL1, KIF26B, UQCC5, BCAR3, SRPX2, KIF13B, NRG1, CNOT12, WFDC3, OMD, DENND1B, SH3BP5L, ST8SIA2, THBS1, UBE2F, MAP1LC3B, BICDL1, CALM2, LYPD6B, SERPINF1, MED19, LTO1, HTR2A, FUCA1, TPST2, MOSPD1, ALPK2, SYNC, TMEM45A, AMIGO2, KCNG1, ASPHD1, MMP7, AIG1, AGAP3, B2M, SLC25A20, ANKRD42, YKT6, TMEM117, SSU72, SLC2A1, HECW1, TMEM138, DOCK6, HAPLN1, RAPH1, CTBS, CREB3L1, SLC31A2, KREMEN1, THSD4, CRACDL, SLC7A1, EMB, TMED2, CNEP1R1, SGMS1, DOCK5, SPR, APCDD1L, THEMIS2, GOLT1B, XDH, BIRC2, PLXDC2, F2RL1, BHLHE40, SPTLC2, UBC, RFX8, CPPED1, P4HA3, OST4, SLC22A5, PDXDC1, SLITRK6, SPHK1, ANXA4, SH2B3, MLLT3, PLGRKT, MARCHF3, STIM1, ADGRF1, PPP1R3C, CFLAR, SGPP1, RTL8C, CHIC2, RNF149, TIMM8A, BAG3, ADAMTS6, SLC20A1, MARVELD1, MRPL14, PPP2R5B, P3H4, TACSTD2, UFM1, MMP10, STX4, SLC9A7, SNPH, MCAM, ATP6V0E1, SLC35F5, SYDE2, RASSF3, ACTG2, SLC45A1, FLYWCH1, LURAP1L, SMIM3, EPG5, KBTBD11, RBP1, ATP8B2, GPS1, SEC61A1, ZNF365, DUSP8, ARPC1B, HS3ST3B1, BNC1, CREB3L2, ELFN1, DPH3, SIK1, PLXNA1, TMEM167A, COL4A4, STX12, RABGAP1L, ITPKC, PLP2, TPM1, TUBB6, PLPP4, TMEM200A, CHPF2, YPEL2, PGM1, CIB1, UCHL3, AQP3, LMOD1, ANKRD1, PROCR, SUSD6, F3, TAF13, CAMK2N2, PSME4, NIT2, ROS1, CYS1, COMP, FKBP14, PLEK2, RGMB, NBL1, JAZF1, TUSC3, DUSP6, RRAS, HCN2, LRRC17, RRP8, SPRYD7, NEDD4L, CDC37L1, VAMP3, HYCC1, IGIP, PTRH2, BECN1, HID1, ICAM1, DUSP3, COBLL1, MAP3K10, CYBA, ATP13A2, TSPAN9, SEMA3F, NT5E, ADAMTS1, SLC3A2, SUSD1, ROR1, SVIL, ARHGEF19, PGK1, RAB23, EIF5A2, TPM4, TNFRSF11B, SPATS2, NETO1, SELENOT, RNASEL, TOR4A, WSB2, COPZ2, RAB40B, KRT15, GGCX, DR1, SPCS3, GPC1, TBX1, FILIP1L, TNFAIP3, WNK4, ENTPD7, F13A1, HACD1, TAGLN, TGM2, RGS2, LAMC2, SRXN1, MFAP3L, KLHL20, MMP14, ITGB5, MACROH2A1, COG1, SCT, SLAMF8, PIAS3, REEP5, CMPK1, CAVIN4, ZDHHC1, SERINC3, UGGT2, TRAM2, IRX3, MPZL1, AHNAK, ETHE1, TTLL7, LCP1, ELL2, SEC61B, TRIM16, TMEM178A, SFT2D1, CUBN, TRIB1, UAP1L1, HLA-B, TFE3, IL10RB, CNPY4, BAK1, ZBTB7A, TWIST2, KIAA1191, DCUN1D3, SACK1G, CD151, IFT20, TBC1D4, LOXL2, WNT9A, TNFRSF10D, POPDC3, DIMT1, CLMP, SLC17A9, CREB3, CDC42BPB, EMC7, TFAP2A, CXCL12, SH3PXD2A, CHRNA1, DCBLD1, TNS1, OGFRL1, HIVEP2, HES2, ATP11B, OSTC, IL27RA, CYB5R3, BAG2, SEC16B, ACBD3, CNIH1, FAM114A1, CALCRL, CMTM7, LRP11, VKORC1L1, PMM1, PARVA, ARSJ, TM2D1, LMF2, ZBTB47, TRIM58, SLC45A4, GLS, AK1, CILP2, CTTN, FAH, ISG15, PAPLN, TP53I13, KLHL36, ZNFX1, MYORG, GRB14, TENM3, NUP42, UBL3, PICALM, PRXL2C, TRPV2, PLXNA3, SHARPIN, EPS15L1, MEAK7, CLDN1, RPS6KA2, NINJ2, PCOLCE, HCFC2, WNT5A, SLC38A5, PIK3CD, THAP6, COL4A1, GNAI2, OVCH2, FBLIM1, ANO4, GBE1, SLC36A1, PPP1R13B, LRRN4CL, RABGEF1, MXRA5, FRMD8, SPRN, VCL, HAS1, COL4A2, PPFIBP1, DRAM2, SH3BGRL, CELSR1, MICAL3, CFH, GJA1, HSPA8, ADGRA2, TNFRSF12A, ERO1A, AQP1, DGUOK, NPHP3, CDIPT, SNX24, USP53, LBH, TRNP1, TMEFF2, COMMD1, UCN2, SYNPO, ULBP1, LPCAT4, CYGB, MGAT5, COL7A1, COL8A1, MED10, TNFSF4, TES, TPBG, POU3F2, SMAP2, TTC7B, SMURF2, NAGK, DVL1, ITPR3, TUBB2A, CHPF, MT2A, SELENOM, LUM, TLCD2, KIF1C, CHRNB1, H2AC6, DUSP1, ITGB1BP1, PLOD2, TMED3, EPS8L2, NET1, GAS6, COL8A2, B4GALT6, KLF5, MMADHC, TGFBI, ZNF622, DNAJB9, SIAH2, CXCL8, AMPD2, PNP, MED31, ADRA2A, SLC2A3, HPCAL1, FSCN1, TRADD, IFI27L2, SLC44A1, ZFHX2, PHLDB3, SNAI2, TSHZ3, CLSTN2, DSP, IGFL3, GDF6, HSPG2, POLRMT, GJB2, GDF5, PAPPA, A1BG, CD2AP, COPG1, NEK7, CAVIN2, COL15A1, NCKAP5L, PMEPA1, STAC, TICAM1, MAN1A1, ITPKA, ZBTB38, KPNA4, TVP23B, SPANXC, ABL1, COL6A3, ATP6V1G1

Column: Table_1.XLSX-Sheet1-Supplementary_Table_1_Primers_used_for_qRT-PCR_validation
Caption: of primer sequences. The primers used in qRT-PCR assays are listed in Supplementary Table **S1**  Click here for additional data file
Genes (17): ICAM1, ALDH1L1, PTGDS, SYNDIG1, S100B, IL12A, SERP1, KLF3, GADD45A, CXCL12, IL6, GFAP, FGFR3, CCND1, IGFBP5, GAPDH, CXCL8

Column: Table_6.XLSX-Sheet1-Supplementary_Table_6_Fold_changes_in_expression_levels
Caption: = 17 between the results from the two distinct methodologies (Figure 4A; Supplementary Table **S6**)  Click here for additional data file
Genes (12): ALDH1L1, GFAP, IL6, CXCL12, FGFR3, IGFBP5, PTGDS, ICAM1, KLF3, TCEAL1, SERP1, GADD45A
